Gene lists read by software from the paper's tables and supplementary files (Rummagene). Names were converted to human gene symbols, whatever the organism studied; row order is not kept.

Genes (1591): HLA-DQA1, LRRC49, RET, EML4, IRF8, CCR4, NLRP3, MTERF3, SELL, DGKH, CARD18, SLC4A1AP, HPCAL4, EDEM2, CCN5, SLC7A6OS, GNA11, FAM76B, PAH, MSX1, NONO, DPYSL5, MTMR2, RAPGEF4, CDC73, CARD8, SCAMP3, RELB, PAN2, MAPK15, PLAC9, BRAP, ATXN2, DDX47, LDHB, STT3B, PLIN2, F2RL1, ITGAX, RNF123, PPM1K, ORC5, FKBP5, MTFR1, PLA2G15, NEDD9, HOXC9, FUT9, MLX, IFI30, SURF4, IDUA, PPP4R1, ZFP57, SLC39A6, NIN, HSD17B3, PROX1, SLC22A11, SECISBP2, PPAN, UTP4, PAX7, CLSTN1, MRPL34, FOXRED1, SDHC, P3H1, FOXS1, ATP5ME, POMT1, GPLD1, PPP3CB, SDHAF2, KCNJ2, CTSS, WDR82, EIF2S2, TMEM39B, IL12RB2, APLP1, MED8, LIMD1, CXCR2, LILRB1, KIAA0408, POMGNT1, MINDY2, SATB1, FGF10, DDB2, HABP2, TGM5, EFCAB14, GLIS3, KCNV1, KLC1, VPS26A, MALT1, PLEKHA7, TNFSF4, TNFSF13, IQCE, IL20RB, CAPN5, ARHGEF2, NEFH, PMM1, EIF2AK4, OSM, MLEC, TNNT2, CTNNAL1, RYR3, CCL3, CDKAL1, PIP5K1A, LCAT, TRMT10B, APOL2, NLRP10, SLC23A2, DRC4, TMEM237, ETS2, VPS37B, RMI2, NDUFS3, PLEKHA6, CDH15, PANK4, CFHR1, NSD3, PTGER2, PHF11, NDUFV3, TNFRSF10B, C9, TOP3A, SUMO3, MASP2, TRIM47, IFT57, VTA1, IGSF1, MUC2, C5AR1, COX11, TP63, STK4, SWSAP1, SURF1, RFX5, GYG1, PSMG1, ZNF207, NRCAM, RCAN2, PTH1R, GJB6, CNNM3, KRT27, SGSH, OFD1, DLD, SHTN1, MMP7, SLC22A1, MCAM, CDH23, PPP6R2, COPS3, RFXANK, ORMDL3, BLOC1S3, UGT1A7, RUSC1, MGRN1, NUTF2, PHC1, CAST, CYB561D2, FEZ2, ITGA7, DENND6A, SLAMF6, NXPH2, COL4A5, PRKCE, NLRP1, PPP1R16A, NAPRT, SLIT2, PDGFRA, PRIM1, GRB14, KCNG1, NEK8, SPMIP9, ARCN1, OXR1, RRM2B, RBFOX1, UBLCP1, ARID1B, RAP1GAP, NQO1, DGKD, CFTR, GFAP, TBC1D10B, PCDH7, IL12A, NSMCE2, PEPD, PLEKHF2, MORF4L1, ERCC2, KLRC1, TMEM43, CTNNA1, NR5A1, GATA1, RNPEP, TENT4B, ATP6V1F, MFAP2, RAMAC, MAN1A2, MAGI2, RPL35A, ELN, TRIP4, CETP, NAGPA, SIX3, DPPA2, NDUFV2, ATR, NPY, PLA2G5, LRCH3, IL21, PLA1A, KCNMA1, PAK5, MAN1A1, DPH1, NPPB, HNF1A, SNX11, CRYBG3, GGA1, KIF6, TGFBR2, MRPL40, FASLG, HDAC9, MET, RPGRIP1, CDK5RAP3, TGFB3, DYNC1I1, DNAAF4, HEXD, HNRNPH1, C1S, MTHFR, LGALS9C, PSEN1, SBF1, C8G, CEP164, SAE1, HIF1AN, IKZF1, KRAS, MMP10, HSPA12A, SLC33A1, S100B, INHBA, GSE1, VASN, APOBEC1, SCAMP1, BLK, AGR2, TGFB1, OBI1, CA11, PLG, GRID2IP, IL21R, PAX2, COL9A1, ADH7, MC4R, PLA2G2E, CRYAA, AK5, PPP2R3A, CDKN1B, SLU7, KCNE1, EDARADD, PRSS50, WAS, GLIPR2, IQCN, GRM3, EPHA6, FRAS1, CD3G, DOK5, FKRP, MED30, TNFRSF11A, PLXNA3, IST1, CSPP1, SOX11, CENPT, NDUFA2, EDAR, SOCS1, KLK2, GHRHR, NCAM1, SSTR3, LAMC2, ENSA, MGMT, OTX1, SPEN, DSP, APP, GABBR2, TMEM161A, CXCR1, HSPD1, SPCS2, SELENOO, FIGNL1, GPX1, ELL3, ECI2, SH2D1A, FUS, ZWINT, KIT, LHX6, TBX3, HS6ST1, IHO1, NR3C2, WDR73, BRAF, MLH3, TRMU, EGFR, RIOX2, PPP1R35, CLASRP, HTRA2, GDE1, DKK1, RB1, FUNDC2, PHKG2, AMPD3, PPCDC, XPNPEP3, DGKA, COQ9, HUS1, ENDOV, STXBP6, MTMR7, SCLY, RNF111, FBN1, CEP192, RPS20, LITAF, UQCC2, UBE2R2, SLC25A22, HPS6, JAG2, LRP4, GSS, MLLT3, ANKRD55, TNFSF15, COX5A, CTNND2, NQO2, UBE2Q1, POLG, WIPF2, COX8A, RBBP8, COMMD7, STAT5B, PTEN, GAA, PYM1, IFNLR1, RHAG, TAL1, CDH3, LMAN2, UBE2T, METAP2, PRDM10, FCAR, KIAA1549, ISG15, ERAP1, LAMTOR4, MYH7B, FCGR2A, EFL1, LRP1, GFOD1, CDK4, FNDC3A, NLRX1, LRP6, HPGDS, COL18A1, SIMC1, EXT1, DPYSL3, NAB2, SFXN2, FAM13A, ZNF821, SPRED2, HSPB1, CDCP1, PEDS1, GLS2, TRPC4AP, PILRA, NABP2, FGFR2, PCK1, INTS12, DGCR8, CBFA2T3, CFH, LIPG, GATM, PPARGC1B, ESCO2, CRNN, HSPB8, CD86, NTRK1, WDR26, CYP2C19, IL26, CD2, PRMT8, PPP3CA, VPS45, SUPT7L, PCM1, NCAM2, ITPKA, MRPL39, MBD5, FBLN1, PCF11, RBKS, PRKG1, LAGE3, MAN2B1, EHD1, RNF149, CDK14, ILF3, ASCC2, GTF3C5, BCAS3, RAB3GAP1, FXYD6, BABAM2, VSIG2, RASGRF1, SLC39A11, TMEM218, NPC1, GPX7, TCL1B, FLT3LG, SF3B1, TIMM23, ERRFI1, SPIRE1, HNRNPL, LYRM4, NPHP1, CYTH2, HPRT1, FUT1, C2, F5, HLA-DRB1, WDR83OS, TRPM4, PITRM1, FBXO2, KAT6A, CA4, KCNJ11, UBE2V2, RHEBL1, NPHP3, NDN, LDHA, PTPRD, SLC12A7, TNKS, TIMP3, CREB1, UBL7, NPDC1, MFAP1, CCDC40, TRIM71, RSL24D1, GTF2A1L, F11, SNRPA, NFIB, PTRH2, TNNI1, HCN3, PSAT1, ITM2C, DCTN2, CORO7, RABGAP1L, F2R, LEP, PHLDB3, COL4A6, TCOF1, ELP6, VKORC1, SCRIB, MTCL3, TRIP11, TRIM8, SCGB2A1, SPO11, CARS1, PRKAR2B, KCNRG, UFD1, COQ3, CRTAP, PDZRN3, TRMT11, CFHR4, MUSK, NR2F6, CD5L, NR2E3, NOTCH1, RGS3, RAG2, HTN1, OSTF1, PCDH20, OCRL, EPC2, SPG21, MATN3, STIM1, DARS2, FRMD5, SARDH, CD40LG, MC3R, RAB17, RUNX2, GUCY1A1, TRAF3, PLCE1, SP4, LRFN1, MCM10, TTC3, TSR1, CRMP1, PELO, FLNA, HPN, ANAPC5, SNRPD3, LONP1, MAP3K14, MARS2, ZFP41, PYCARD, PEX11B, MKS1, PKP1, AP1S3, NPEPPS, DPP4, EEF2KMT, DALRD3, KYAT1, GSTM2, SDHD, FOXG1, LRP5, NPL, RSPRY1, GRIK5, UNC119, CD74, DNAJB11, FLNB, CCDC158, UNC13B, USP33, NAPA, CRYBB2, TEF, SLC67A1, DNAJC3, MYZAP, STX4, MED24, ERF, CEBPA, DGAT1, LAMB3, IL9R, MT-ND3, COPS8, SLC6A9, NAALADL2, PDHA2, TCP10L, FGFR1, UQCRFS1, OAS1, ALK, FOXC1, SERPINA6, CPSF7, LIPC, ZNF232, L3MBTL1, GCH1, PACS1, VPS41, COL4A1, BRD4, CNN1, SCO2, FGD2, LDB2, NRL, PARD3, SPHK2, FOXN3, OLFM4, UQCC1, SGCA, UQCR10, AHNAK, CD244, SNTB1, CD27, DNAAF11, NOS2, PRND, DLG2, SCNN1A, GNAT2, PTN, ERGIC1, NCOA5, IKBKB, MST1, STUB1, DEGS2, GPX3, CRHR1, KLK3, SPCS1, HIVEP1, HBG1, NFASC, PPP2R5E, PTGFR, PNMA5, KLC3, TSPO, CNDP1, TLE3, SYNRG, HRNR, ARL4D, RELT, USP49, PTPN21, RIT1, SH2B1, SELP, CACNB2, INTS8, PID1, GRM7, SORL1, IL2, VPS16, NRG3, KCNJ5, RORA, PLEKHM2, CR2, PRXL2A, RAB27A, PALB2, ERCC4, THPO, GAMT, INS, ZBTB18, BCKDHA, MYO7A, SUMF1, SYCE3, GRB7, ESRRA, P2RX4, GRAMD2B, RARB, FGA, RAB23, PRODH, FAN1, IFIT5, RARG, CYP4A11, SULT1A2, RAB3IL1, RPL37, OPRL1, NUMBL, NETO1, TIMELESS, HHEX, CCR2, ITPA, SYF2, TESPA1, LPCAT1, MED1, NFE2L2, B3GALNT2, EMG1, CXCL12, ZMIZ1, TRPC7, UHRF2, OTULIN, MMP1, SPRR2A, CWF19L1, TJP1, CYTH1, CPEB1, KCNS3, MAP4, NEUROD1, LAMTOR2, RYR2, NAA16, AMT, FBXL19, CD48, VTI1A, PDGFB, KCNG4, PTER, STRADA, KIF3A, AKR1C3, SARS2, PLEKHG1, MCM8, BCL10, PAX3, CTDNEP1, KLHL13, CXCL2, TNNT3, KCNQ1, WWOX, CARD10, ZNF230, ITGA6, SGCG, ACSL6, HSD17B10, BBX, TTR, NCCRP1, RSRC2, DDRGK1, TGFBR1, PREX1, TBK1, SLC44A2, SLK, C1QC, F7, RAPGEF5, ELL, CREG1, SALL2, NAGS, ADCY7, POGLUT1, ZNF71, MIF4GD, GREM1, GDF5, COL4A2, FAM20B, FRZB, YIPF2, INVS, BRCA2, IL18R1, HTR5A, NFIA, TUBGCP4, CCR5, ISL2, CEL, GALNT11, RAMP1, TRIM25, LIPT1, INSL3, CCS, CD70, IL10RB, MYO15A, MVD, CYP2B6, HYAL3, SAPCD2, SPIN3, JMJD8, RAB37, ALDH2, ME3, GRIK3, TCAP, LMNA, OCA2, LILRB2, SIGIRR, GLB1, SPOCK1, KLHDC4, KLRF1, PISD, ORAI3, DCLRE1B, RPS27, SDHB, NUFIP2, UGT1A10, HGH1, UQCRQ, GINS4, KRT1, GUCY1B1, ERGIC3, PAPOLG, GM2A, CEP19, RPAP3, FCGR3A, SLX1A, PHPT1, ITGAM, OMA1, BAG5, TRIM29, DLL3, FCHSD2, TMEM67, USP25, EIF2B3, GDF6, TSPAN12, NUP93, SPTBN2, DMGDH, PTPRT, USP34, GRIN2D, SDR9C7, GP1BB, COMMD3, CHEK2, PLXNB3, SLC35G2, PLVAP, LTBP4, SGF29, IL4R, PEX13, PCCB, PAPSS2, CHRNB4, PPP1R37, IDH3B, PLPPR2, DSG1, ASPM, IFNA1, NRBP1, LMF1, UGT1A4, NCAN, ARPC1B, NDUFA10, MLF1, IL12B, OXNAD1, PTGES3, IFT172, GTF3C3, ZNF687, GPX4, MYLIP, RAX2, UBQLN4, DPP6, ADH4, KLRD1, IFT46, PYDC2, ENTREP3, CHST4, SLC61A1, PDCD6, ITGA1, CCR9, MLH1, ZNF529, HEXIM2, DMD, CDC50A, UCP2, LAMA3, GRN, KCNQ5, MIEF2, MYBBP1A, MTHFS, ANKRD11, HS3ST3A1, RHOBTB2, ENG, GLA, MYL9, PYGB, BRF1, PMEL, ITCH, SNX13, CERS2, RUBCNL, RPL5, SELENOS, FBXO17, NGEF, IKBKG, SCGN, ZNRF1, CTSV, TG, OSBPL5, GPRC5B, LURAP1, POMC, SLC9B2, BSCL2, C8B, GTF2H3, DPP9, VRK1, MGAT5B, PRTFDC1, RBCK1, CHMP6, ITGB4, MRPL17, SPTLC2, RAPSN, IRS2, TMBIM6, IFT43, BAG3, NPM1, DPF2, PER2, PBK, TMEM259, POLR3G, KLC4, PRKRA, ETV6, PRPF31, PPFIBP1, FGF7, HEXB, COLEC10, PRDM14, RAPGEF6, D2HGDH, F10, MTMR9, EIF4G1, COQ5, VPS53, HSDL2, POTEF, PCBP3, POLG2, TARS2, KRT7, ISCU, SCRN2, PIK3CA, IDH3A, PDAP1, H6PD, SRR, ATP6V0D1, TCF3, PAM, RPS14, VCAN, CTSD, TENT4A, IL23A, ZPR1, HOXC13, SNX15, KYNU, WFDC5, HSD3B7, TARDBP, SCYL1, CREB3L2, GLS, DNAAF2, KLKB1, CD3E, ZSCAN21, KIR3DL1, MPP3, PLD6, SCTR, CDC5L, IP6K3, POLR1D, FBLN5, LHX4, RBM15B, MSH4, IFT122, AUH, IL1R2, SUOX, TSC2, TNNC1, GMPPB, ETFA, FBLN7, CAVIN3, KDM4B, WDR89, SFTPB, AFG2A, COL4A3, NMBR, MANBA, MRPL4, TKFC, MVB12A, TBC1D4, TXNDC5, KCNJ6, TRAPPC12, RNF126, DENND2D, POP5, SYNE1, ATG16L1, MSL1, PBX4, SLC25A19, PIGS, EPB42, TOMM7, ETV5, EFNA3, IPO13, VPS4A, CHRDL2, RANBP2, MMUT, ZPBP2, ANKZF1, PRPF6, VSNL1, FANCA, CRIPTO, THG1L, ZNHIT3, SFPQ, KAT8, TPRKB, GAL3ST1, LACC1, EIF2B2, CYP11A1, RAC2, CHMP2B, SH2B3, PAXIP1, MIOX, NOD2, PIK3R2, RPA1, NISCH, SSTR5, TNS1, HNRNPA1, PRPF4, ZNF365, MRPL1, ATP2B3, WDR19, COQ8B, GHITM, WFIKKN2, LRFN3, CAV1, COL17A1, NT5DC2, ZSWIM7, CHMP1A, GUCY2D, MYOC, GSTM3, FASTKD1, CCK, LCE3C, CNTNAP2, PYHIN1, PILRB, NOS1AP, ERCC3, KCNG3, KDELR1, NUDT16L1, INPP5E, TRIM9, DGKZ, CDKN2D, ZZEF1, RAD51C, MANEA, BRCA1, DEF6, PTCH1, SDC3, SORCS1, ZNF519, NTM, FEM1A, DCLK1, PDGFRB, SRD5A1, SMR3B, SCNN1G, ASPSCR1, PLRG1, RABGGTB, FADS2, PNLIP, ENPP1, TREML2, HELZ2, PEX14, GRIK2, PDE11A, HRAS, UGT1A1, RYR1, SF3B2, CYP1A2, CCDC82, KCNIP2, P4HA2, ADCY8, SACM1L, RIN3, STXBP3, MPP7, UGT1A5, TSSK2, FANCE, CREBBP, KRTAP9-3, CXCL13, BIRC3, GRIN2A, HEPHL1, PMM2, UBAC2, ASPA, TCTN2, PSME3IP1, RARA, GDNF, TBX5, TGFBR3, UPK3A, ARPC2, SH3PXD2A, GPR18, PROC, CENPW, ANAPC7, CIMAP3, ZNF592, BMP1, NOTCH3, RHO, CELF4, STAT4, TOP2B, KLF12, PTP4A3, CD44, METTL9, UPRT, UCN, RERE, IFT56, PKN2, SS18, LRRC46, SDSL, SMARCD2, HIPK1, GINS3, SPINK7, GEMIN7, PIBF1, IKZF3, GFI1B, NPR3, MECP2, IL37, SYVN1, APOE, ZDHHC11, ZNF689, PLS3, NRAS, COQ2, STX1A, TFG, ERCC6, GNAI3, THOC5, EIF3H, RALGPS1, LRP8, PLEKHM1, CD36, TYR, SCARB1, BCL6, GOLGA5, STK26, SNTB2, OBSL1, TEN1, FAM117B, GALE, MATN2, ERAP2, SERPINA12, CREB3L1, SLC25A35, IL27RA, PSMC3, STARD7, ARID1A, ZNF611, TAF11, YTHDC1, PREX2, RETREG3, SURF6, ASXL2, NRTN, WNT3, LIG4, GLDC, VPS72, HOXB9, DNAJC4, MIA, TSC1, LCORL, FECH, UNC5C, TTC21B, CCND1, SPATS2L, LTF, RFPL4B, FOXR1, ZSCAN25, CCR7, DGUOK, SPART, RALGDS, ATL3, HBE1, HARS1, TMEM239, SLC30A1, WIPI1, BRCC3, SESN1, VASP, COL11A2, KIF21B, KHK, CD81, CLEC12A, MGAT5, EIF1AX, CTLA4, EIF2B5, CMYA5, DRD2, TOM1L1, COX15, OGN, TMEM25, STX2, SEC24D, CHRNA4, STK33, GMFG, SGCD, CPOX, PSMG4, GGCX, PM20D1, CDC26, KCNB1, TDP1, MOB1A, EFHD1, ERO1B, PARVA, BUD13, HAPLN1, GAB1, SETD9, MED22, USP14, SUGP1, COIL, GTF3C2, CCR3, PPL, MGST1, EEF2, DHPS, CD80, HSD17B12, TNNI2, IL1R1, HHAT, AKR1C2, TAGLN3, EAF2, PPFIA3, TSHB, CHRNA5, FBXL12, MCFD2, LRRTM4, TSSK6, ATG2A, XPNPEP1, PLK4, NDUFS6, FCGRT, ITGB3, RALGAPA2, BMPR1A, SLA, PJA2, SHH, WIPF1, PMPCA, FAM177A1, NBAS, TMEM203, OGA, HPD, F13A1, FA2H, MAP3K2, TFE3, LRRN3, MRPL23, MSANTD2, GBA1, CRP, TOMM40, TLR10, NHSL3, CCR10, FRMD8, FGG, RYBP, CENPO, HYAL2, COMP, NSUN4, UBR7, IL36A, RANBP10, CD55, TYW1, CAV3, PTPN22, PKP3, INPP5D, PKLR, CYP2C9, OSBPL9, CTSH, AXIN2, TNFRSF10A, MPV17, TSHZ3, GLI3, MAGI1, P4HA3, NSUN2, FAU, SEC14L1, HSD17B6, DHRS4L2, GDF3, CLK3, SOX13, MRPL16, CNOT7, LY9, IFT88, APOA2, PIP4K2B, HP, SIRAL2, KLHL18, PRPF3, LPP, RAF1, ULK3, AKR1D1, AGPAT2, RCAN3, HLA-B, PDX1, CD34, CORO6, ZMPSTE24, PAPPA, COL4A4, ZIC1, FBXL4, GABPB2, TPK1, RINT1, GSDMA, LLGL2, SFMBT1, MNAT1, RPAIN, TESC, RFT1, ITGA2, CSF1R, ULK4, LIME1, PPARG, CALM1, KEAP1, TRAPPC9, OLFM2, KY, TRIB2, PROCR, BMP6, ITPR1, DDX10, NRP2, HSPG2, KLHL14, SNTG1, ETV1, FGB, MAML2, LACTB2, MON1A, KLK5, MRE11, TMEM39A, MTCL1, BLTP3A, KCNA4, TMED9, RNF34, IL18RAP, BIN1, TMED1, FBLIM1, OPCML, DNAJC30, UIMC1, LHPP, GATAD2A, TSPAN4, IFITM1, DTX3, NMNAT2, CTNNBIP1, TXNL4A, NOVA1, FGFR3, GPATCH4, SRM, KCNE4, TOR3A, C8A, ERH, ZAP70, TRPC6, COMMD3-BMI1, RAP2A, MARK3, RFX3, RTEL1, PGLYRP4, VEGFB, CD9, SLC1A5, SDC4, REST, GSTT1
Column: MGG3-8-e1456-s001.xlsx-Table_S3-Unnamed_3
Caption: internal control. The primer sequences used in the qRT‐PCR assay are listed in Table **S17**  Table S1‐S18  Click here for additional data file

Genes (1197): PTPRK, FCGR2B, MRPL36, WDR59, PDGFB, HNRNPUL1, MEIS2, TCAP, CNOT12, NTMT1, PRPF31, TRIM25, MYL9, GBF1, SDHB, STAT4, MAP3K14, RAPSN, LRP1, RFXANK, RAD51C, HAND2, HLA-B, SLU7, CRYBG3, KLC4, NMU, UPF2, GGT7, PCF11, GOLGA5, CD247, MCOLN3, GPSM1, MUC7, CBFA2T3, SLC30A8, SARDH, CXCL13, LHX4, MARK4, LPP, NRCAM, F13A1, PLA2G15, SUPT7L, KCNAB1, KARS1, PSD, TGFBR3, MLEC, APOL5, SMPDL3A, DPPA4, CYP2C19, SNAPC1, RAP1GAP, SCRN2, TRPC7, PRODH, TNPO2, CSH2, KCNJ2, SYT7, ASAH1, COG5, UPF1, HNRNPL, PROC, ZNF446, SSTR5, CHST8, TSC1, FADS1, BUD13, VAV3, DYNLT4, RAB17, KCNK16, PPP1R16A, MPP3, FECH, NPHP1, WNT1, UGT1A4, MNAT1, VANGL1, SUGP2, C8B, XPNPEP3, MAGI2, F10, OTX1, FBN1, TRIM8, IL23A, NPR3, NKX3-1, PACS1, NUDT4, SCGB2A1, PTN, AXL, RYR1, COL2A1, INHBA, PLEKHG1, IL15RA, HACL2, SMR3B, ZFYVE1, ERI3, TUBGCP4, PDE5A, SURF1, OCA2, BAG5, HABP2, PCDHGC3, IFT46, VPS41, TRAPPC8, IDH3B, SMAD4, TOM1L2, BAG3, PMPCA, HLA-DQB1, LCA5, PPP1R13L, GHRL, TOPORS, PLEKHM2, ZBTB46, TPPP, NPM1, SNRNP27, NQO1, GALM, NELL2, TNNI3, PRNP, TET2, FLNB, PCNT, TLCD3A, CARS1, BMPR1A, HERC2, DSP, SPCS1, PPM1K, BIRC5, SHTN1, ATP5MK, STN1, MMP8, LIG4, TFDP3, RNPEP, PIP5K1A, FRYL, IFT56, LRP4, TFEB, OSM, RABGGTB, NOTCH1, KIF3A, CARMIL1, NEUROD1, UGT1A5, ZFAND2B, SKI, UCN2, GPAA1, COL5A1, DMXL2, HBG2, TFG, EDF1, ARL4D, SCAMP2, ARID1B, FANCL, PCK2, HLA-A, KBTBD6, HSD17B6, RNF40, UBE2Q1, SGF29, PTGFR, NHEJ1, NLRP3, UBE2L3, RFPL4B, STIM2, HP, THOC5, CHST4, PDHA1, RPS10, MACO1, LNPEP, DNAJB5, MRPL4, SLC25A16, SATB1, SGCD, NRL, KRAS, TNS4, FANK1, EXOC2, LRRC7, DYNLRB1, UQCC1, HGFAC, RGS19, MTHFS, FOXP1, STX4, SPO11, SARAF, COQ3, F13B, RPP25, PADI2, GLI3, TRIM5, LRP5, TGFB1I1, TUBGCP6, ELP6, PLCE1, HSPA12A, MIA, CREB3L2, NUBP1, SLC22A12, TTC23L, PNLIP, LRRTM4, PSMA4, CFHR1, KCNV1, SPTBN4, SELENOS, IL37, RDX, MRPL23, ADH5, VEGFB, PCDH7, CNP, POLG2, SRPK3, ERH, SMARCA5, NUPR1, RAX2, SOX8, SPRY4, KLF2, PPFIA3, TKTL1, PLCG2, CALM2, XPO4, PAX7, KMO, ATP5MG, SP110, FGF10, RAC2, LRCH3, PON1, IKZF4, FKRP, GATAD2A, YIPF2, PLD6, PLCD3, TRPM2, IFT172, KCNA4, GAK, POMC, C3, CTNNA1, SEPTIN5, SERPINA1, TTC17, WDR35, ZBTB18, USP34, NFE2L1, IGF2, PYCR3, BBX, CACNA1S, KIT, NF2, COMP, CLTC, GDF6, EFNA4, ATXN2, REST, PCBD1, PTPRD, FGL1, COL9A2, HSF1, NUMBL, LDHC, LTF, TSPAN4, TXLNB, TFF1, PRDM10, SCN4A, WIPF1, ITGB4, DKK1, DPYSL5, SCMH1, PDAP1, STAT6, KRT7, FDX1, PLD2, MT-ND4, POMK, EIF1AX, TPM3, ZNF398, ADH6, PRPF4, TSSC4, VCAN, C1R, SUGP1, SERTAD4, NFS1, TCOF1, KCNJ10, SLX9, COX8A, PTPN22, SCRIB, TDP1, ITK, MITF, PEX12, USP10, SPRR3, MMP3, PAX2, OPTN, PIGU, UNC93B1, CHTF8, DPP9, NDP, RPS17, PTGFRN, RELB, MRPL51, NBEA, MFN2, TEX35, ROR2, PDGFRB, PUF60, LYST, ITGAX, SRD5A3, PPP6R2, SSTR3, SECISBP2, FIP1L1, IRF8, GALK1, PALB2, OBSL1, SIGLEC10, LMNA, HOXC9, PRIMA1, RASGRP2, PLPPR2, CRNN, H6PD, CCL4, GABBR2, HINFP, BCAT2, GC, ZACN, ZNF687, GPNMB, TBK1, OBI1, CYP2A6, TMEM9, NOP53, PIBF1, HEXA, CAPN5, ITM2B, TPGS2, NPHP3, DRAP1, MMRN1, PLEKHM1, BUD23, EIF2B4, CNIH4, RNF41, SCT, INVS, PHGDH, ODF2L, CDKN2D, ERG, SMTN, EIF3H, CHRNB4, ST6GALNAC3, ISCU, MFHAS1, FUT4, SORCS1, TMED2, SLC6A8, PIP5K1B, ZNF57, ZSWIM7, ITLN1, EIF2AK4, RPUSD3, DVL3, PAFAH1B1, CYB5A, MYB, CPLX3, PNPLA2, CDCP1, PRIM1, TPD52L2, TXNL4A, PLAC9, AFG1L, KALRN, PTHLH, ADH7, PSMG4, HHAT, DENND6A, NDN, NISCH, PANK4, SULT1A1, DUSP14, CCR8, ITGB2, VTI1A, CD3G, GLS2, IL18RAP, PDE4A, CXCL6, LRFN1, DNAJC30, SERPINB8, MST1, BCR, RAX, P4HA2, RUNX1T1, GDNF, CWF19L2, MTSS1, NEFL, F7, SLC25A46, PTMS, RORA, DPP6, DNM2, MGLL, MZT1, LIPG, KCNC1, FKBP5, TRIM24, SELL, NAPRT, CXCL9, PROS1, F8A1, HSPD1, DCLK2, UCN, CDKN1B, SH2D1A, MPL, POGLUT1, TIMELESS, HSD17B10, DAG1, EGFR, KCNH2, NPHP4, FGFR1, EP300, TMLHE, PSMB10, SUCLG2, DGKD, POMT2, HOXD1, NUFIP1, PLEC, UPK3A, TNNC1, STUB1, GTF3C2, NCAPD2, LNPK, SMARCE1, TRIP4, DPF2, APC2, WDR73, XIAP, SLC44A1, ETV6, DPYSL3, FLNC, VIPAS39, RABL6, ITGA2, NFASC, MBD5, TBL1XR1, NID2, WIPF2, RBKS, CIMAP3, TRIM65, HSPG2, EFCAB14, ENPEP, TMEM239, CUL7, SLC23A2, UGT1A1, F8, CPNE3, TIMP3, MSH4, KCNH4, VCP, GRIK2, RFX5, MTMR9, DNMT1, PRMT3, DNASE2B, GYG1, CTSL, RGS9, DNAAF2, EFEMP2, FOS, FBXO2, COL17A1, MCL1, GOLIM4, SLC9B2, VSIG8, RARG, FREM2, RALGAPB, PON3, C9, CCDC82, STX1A, PMEL, GLA, SF3B4, RB1, VAMP1, HSPB3, PLCB3, ENO3, RNF130, NAGPA, CRP, P2RY12, IL21, MECP2, GRM4, CXCR5, IQCE, ATP5ME, RPGRIP1L, MRPL32, ATG4C, GMPPB, KAT6A, IKZF3, GNA15, DMRTA1, PDZRN3, SALL2, RPL7L1, NDUFA9, NUFIP2, GALC, IVL, GTF3C3, CDKN2B, MC4R, MSL1, PAN2, FAM219B, PISD, CASP1, GSTT2B, TGFBR2, MTCL1, ILF3, CBFB, KITLG, NSMF, LACTB2, LFNG, ADSS1, PCGF2, FANCA, PTGER3, SLC12A5, KIAA1671, GSS, PTK2, THRA, CTSH, CS, INTS5, TCF21, PYCARD, GDF3, CELF4, VSNL1, IREB2, PRPS1, F2R, SRSF5, RAD51D, RET, GLIS3, TNS1, RHBDF2, SDF2L1, PRG2, PKNOX2, MALT1, CPT1B, ZNF423, RPSA, MFAP2, TBX3, ZNF621, FBXL12, SESN1, SYNE2, CARD18, DCTN2, F12, COL12A1, ITIH1, CDK12, MAP4, TMEM231, CFTR, PTCD2, SFPQ, SMG5, HRNR, HOOK2, WDR26, ZNF746, APOBEC1, NDUFA2, HSD17B14, TRIM13, NRBP2, PGAP4, TRIM7, FGF23, ERO1B, NONO, SRRM1, MTERF3, GRIK5, HEATR3, RAPGEF5, COPA, KCNG2, SERPINA5, HMGCR, CHRNA5, MLH3, VANGL2, BAP1, HEATR6, TLR9, LYZL1, PIK3CA, BCL7C, DDB2, BPNT2, OSTF1, POMGNT1, BANP, CCND1, MTCH2, VRK1, CNOT1, KLRD1, FAP, IL23R, RIN3, SLC1A5, SEH1L, NOTCH2, SIGIRR, ESYT1, NTNG1, EIF4G1, DTX3, FBXW2, EIF2S2, FLAD1, IFIH1, SDHC, SLC22A2, BRAT1, IL2, PEX1, LCA5L, DPM3, PTS, SHMT1, GAA, GRB10, WDR82, PTPRA, IPO7, TMEM50A, GM2A, DHFR, MAP3K1, SEL1L, BLMH, ITPKB, CDK4, DIPK1A, TSHR, CXCR2, SNRPD3, TLR1, NFKBIA, MNDA, TMED9, NPTX1, SPTLC1, EFHC1, CHEK2, TYMS, PPP4R1, HIF1AN, LMF1, PEF1, MRPL49, NRG3, PYDC1, IL1RAP, FLNA, KLRC2, CMBL, BIN1, PFKM, HYAL3, ETFB, GUCY1B1, TMCC1, VPS26A, CRYBB2, P4HA3, AP2S1, CD48, CERS2, MSANTD2, MKKS, TNFRSF10A, FBN2, MMP10, ITGAM, PNPLA1, CABLES1, ZNF507, CTSD, RAB3GAP1, DCAF5, MAPK15, IFT43, TAOK1, CETP, CYTH1, COL4A3, THOC7, GEMIN7, CDC73, PTEN, NR2E3, SERBP1, IL10RB, DAAM1, GPX1, DNAH1, OXR1, INO80E, PLA2G2E, SETD4, CPSF2, STX1B, PLXNB2, SERPINF2, SOX9, PROCR, KIF2A, MIF4GD, STXBP3, TPK1, GFI1B, NOL8, GLB1, CSF1R, IL12A, SRSF1, TM4SF20, MMUT, GRIN2A, OXNAD1, NELFCD, RSRC2, GTF3C5, CMKLR1, ERAP2, EPC1, PPP3CA, TLE3, DNAJB1, SARS2, SCNN1A, ISG15, BRCA2, CKAP5, SLC25A19, IL26, KPRP, GRAMD2B, TTC21B, NCK2, TNFRSF10B, COL4A4, CTRC, CLUH, CELF2, KMT2A, RNF103, KIF21A, GIGYF1, SLAMF6, SUPT3H, FYCO1, ETV3, GATAD1, OAS1, MMP1, MUC5AC, UGT1A8, TFE3, LCORL, DAPK1, ORC5, SDHAF2, IL18R1, TRAFD1, SURF4, MON1A, NACC2, TMEM51, RAB11FIP2, TEX264, SLC30A1, NRAS, SCGN, RP9, UQCC2, PCDH9, AKR1D1, COQ2, ZNF232, OLFM1, IQCN, HAUS7, KLC1, KAT8, ULK3, PBXIP1, CDKAL1, UGT1A7, RUNX1, PLAT, NOP56, MAML2, LIPT1, SYNE1, PHKG2, PPP1R37, ZNF644, MLH1, MET, COL4A2, H2AC1, YWHAE, SACM1L, CD34, NET1, MATN3, NAT2, ARID1A, GRM8, STAT5B, RIT1, PTPRH, GNA14, TPD52, CHPT1, LRIG3, LHPP, IFFO1, LACC1, EEF1D, DIAPH3, PRMT6, USB1, FAN1, FBXL18, NCAM1, TMCO6, POM121, VPS37B, ITFG2, VPS13D, PPIL3, RPS26, KCNJ11, SERPINA12, PAX8, CWC22, PPIL2, EEF2KMT, BSCL2, RPGR, KATNBL1, SHANK1, MED24, CYP17A1, WNT9B, GSTM4, NOTCH3, NPY, MIPOL1, RFX6, COL4A6, COL1A1, HBS1L, VPS4A, PDGFRA, FGFR2, TSSK6, GBA2, FNDC4, LTBP4, RASIP1, KCNJ3, RERE, ERP29, CTLA4, PLXNB3, FGG, MDFIC, IL12B, DBN1, RPS20, SLC6A9, STATH, TNNT3, TCL1B, SH3BP5, ERI2, SLX4, COQ9, PRPF40A, NOG, ICAM1, GABRA4, SNTG1, POP4, PSRC1, FBXO6, PSMB1, RALY, UGT1A10, FGFR3, CYP2C9, OTUB1, INPP5E, TLE4, GYS1, NCKIPSD, SP6, B3GNT2, CTC1, OLIG3, GHITM, TRPM4, CNN2, RAB3IL1, PPARG, SDHD, BABAM2, EIF2B3, PTTG1, TPRKB, HELZ2, BLOC1S6, UBP1, RCAN3, DSCAML1, TARDBP, CAST, TNNT2, NR2F6, ATF4, SS18L2, MATR3, EGLN2, VWA1, GLRX5, HMGXB4, SNAPC4, PYM1, HTR5A, TGFBI, MGST3, RASGRF1, NUP214, TSSK2, GATAD2B, SAAL1, TMEM161A, AXIN2, PLG, PLEKHF2, MADD, GNAS, SCYL1, ZFP36L2, RYR2, P2RX4, FOXG1, LDHB, PRKCH, LAMC2, STIM1, SBF1, POLE, SEZ6L2, WDR19, GALNT11, SPRED1, TRMT11, FHL5, TNC, NSF, ZBTB17, HPN, UBE2L6, COLEC10, MRPL28, COX15, KRT1, USP25, MYC, PRKRA, KANSL1, SLF2, WAS, FCGR2A, FEN1, PILRB, ERCC8, PIPOX, LPAR6, VASP, HRAS, CXCL12, DHRS4L2, RTEL1, TYK2, GSTM3, TGM5, HBG1, SEPTIN11, PRUNE1, PCBP3, KLF5, NDUFB5, TNNT1, MSH2, CD40, MMP13, PNPLA3, SPRED2, UBE2V2, TPR, KANK2, MOB1A, UBAC2, FADD, RNF123, PROX1, NBN, FN1, LCT, ZSCAN22, TAC3, COX11, VPS33A, MYO7A, NTF3, PAGR1, PEX14, MYD88, BCL10, SPG7, IL12RB2, EPS8L2, GDF5, SLC2A2, RPL5, OPCML, CARD8, EDARADD, JAM2, TNFSF11, TMEM102, OLIG2, CAV3, SRP54, PRPF6, SCARB2, MRE11, APOC1, DGKH, PLA2G5, NADSYN1, FGB, EPHB2, MVB12A, OPRL1, EPB41L1, TXNRD1, EML4, DPM2, RGMA, LURAP1, SHMT2, TSPO
Column: MGG3-8-e1456-s001.xlsx-Table_S3-Unnamed_4
Caption: internal control. The primer sequences used in the qRT‐PCR assay are listed in Table **S17**  Table S1‐S18  Click here for additional data file

Genes (922): DCAF5, TEAD2, IL23A, CD36, PRKDC, OSBPL1A, FBXL12, TRAPPC10, OTULIN, MAD1L1, LEMD2, IFT172, HARS1, COL4A5, TACR2, RUNX1, ITGA8, PSAP, PLXDC2, MTX3, RAB40C, ELP6, RUSC1, PPCDC, POMT1, DGKA, PTTG1, PRG2, EIF3D, UPK3A, CDH23, ITGA3, GJA3, SPTLC2, HSD3B7, ZBTB17, RYR3, GRAMD1B, SDSL, SHC2, HAUS7, PROS1, GNAS, ITCH, FURIN, CTNNA1, HAPLN1, CCND1, GIP, MLH3, HSPD1, CXCR5, TRIM5, TP73, PYCARD, EIF1AX, DIDO1, KANK2, COMP, TRIM25, FAM20B, POTEF, TRAPPC9, STX4, UGT1A1, FANCB, OGDHL, PLRG1, MTFR1, GMPPA, NUP214, HNF1A, SCN1A, RAPGEF5, DNMT1, DPM3, PLK4, ERG, TUBA8, RPS26, ITGAX, CNNM2, LAGE3, PPIP5K1, SGF29, PLCG2, VPS37A, LAMTOR4, L1CAM, NFYC, CUEDC1, TFEB, IFT57, RFX5, KLKB1, VPS16, ATM, TPR, RAVER1, ORC5, TGFBR3, PALLD, PLPPR2, NAPSA, ITLN2, PER2, SORCS1, MYC, MT-ND1, GALNS, GABBR2, TUBGCP6, CCR1, TFPI2, QRICH1, VASP, GTF3C5, RET, DSG1, DPH1, HBG2, LACTB2, FBLN5, WDFY3, MLLT10, F5, PYM1, GNG7, IDH3B, TRIP11, OTUB2, HOXB9, MYL9, TGFBI, DGKH, RDX, ETFDH, CA10, GAD2, MRPL23, ITGA7, DKK1, RILPL2, FCGR3A, DNAAF4, VPS37C, SLAMF6, FMN2, DYNLT4, TAC3, ENO3, KCNJ6, PIK3CA, PIP5K1C, ELK4, GRB7, ENAH, KIR3DL1, CTNND1, GBP1, EMILIN3, VAMP1, PLEKHM1, PDZRN3, FADD, STX1B, ETV6, SNRNP27, PYDC2, ARID1B, INPP5E, NUDT4, RANBP2, S100B, APOE, FLI1, NRCAM, PDGFRA, EGFR, ELP2, ZNF687, TIMELESS, PLD6, LAMA3, RAB3IL1, RIGI, COG5, NDUFA6, CLTC, SPECC1L, SEPTIN5, TTC21B, LRIT2, PTPRU, GBP7, STK4, PACSIN3, ILF3, PLA2G2E, DNAH1, GJD2, FGF9, SORT1, LCA5, PLSCR4, GAB1, PDK1, LTF, TMX4, UQCC1, COL6A3, PTPMT1, LLGL2, LYZL1, TPGS2, SCARB1, PTCD1, UTRN, PTPN11, SLC3A2, FCHO1, MALT1, BMPR1A, PRPF40A, RPL41, RPS27L, DTNBP1, SHROOM3, PRMT8, ASXL1, GIGYF1, G6PC1, DIS3L2, CS, ADH7, SHTN1, SNX16, USP37, RABGGTB, PTPRJ, NOP56, FHIP1B, CLU, SCTR, TNFRSF6B, SAT2, SRSF5, AFG2A, SYNRG, HOMER2, KRI1, RGS19, NGRN, MRE11, SYT7, PRXL2B, ATXN2L, HLA-A, GDF5, HABP2, PYDC1, DNM2, TYMS, IL15RA, GOLGA5, HTR1A, RPS19, NOAZFP, REPS1, CACNA1S, XYLB, HOMER3, SCNN1A, PSMC3IP, FDFT1, PRKG1, MFAP2, COL9A3, MET, KRT14, HERC2, ITGA1, EML4, GMPPB, SGSH, HRG, PPT1, SULT1A2, SMOC1, CXCR4, PPP6R2, PTPRK, KDELR1, ATPSCKMT, FAN1, SFRP2, EFEMP2, SH2B3, PCMTD2, NHEJ1, GFI1B, MTNR1B, NDUFA9, IFFO1, COL4A4, FOXRED1, GRB10, SH2D1A, KCNE2, RASGRF1, MSH6, PDE4A, DMRT3, NPM1, PLAC9, PEX19, SERPINA5, TRIM38, MYD88, CBFB, IGF2R, IPO13, GRM2, INO80E, TSPAN14, MMP3, IKZF1, RIMBP2, SFRP1, F2RL1, MT-ND5, GNG10, SPTLC1, KCNJ2, RTEL1, GHSR, PON2, TAF11, PICALM, MYO7A, NLRC4, CDKN2D, TMED7, ZBTB46, ODF2L, FBXO2, ZKSCAN5, TWIST1, GLA, GTF3C2, OPA1, HSPG2, FGG, EIPR1, MTHFR, KCNG4, ROGDI, NPHP1, C1S, NGF, KCNK16, PRKN, NLGN2, HYOU1, ZC3H14, ISG15, PAFAH1B1, ITGB3, INS, MLH1, NTRK1, RPGR, TCAP, TLE3, STATH, MAPKAPK5, SUPT7L, RND1, KMO, ESRRA, RRN3, PCSK9, F9, ELN, ETNK1, HS6ST1, CHRNB4, RIOX2, OAS3, FGF1, IKZF4, ATP5MK, MARK1, CYB5A, TNNT1, MYH7B, STRADA, SMAD7, PLCL2, PATL1, POMC, GRID2, GAL3ST1, SCRIB, RASGRP2, GNPDA1, CIMAP3, GLB1, BRCA1, PIP5K1A, PPP3CA, THPO, OSER1, VCP, HAX1, GOLIM4, EDIL3, NFATC3, GAA, EIF3F, TARS2, UGT1A8, SLC22A2, TMEM25, TOR3A, SKA1, CRACD, UBE2J2, STXBP3, NOD2, LDHB, RER1, PDGFB, RPS14, RPGRIP1, RIC3, WDR89, SIK1, HAVCR2, CRP, LTBP4, CNOT11, SEZ6L2, INPP5D, SPINT1, OCLN, RAB11FIP2, RINT1, GP1BA, MON1A, TMEM102, KCNJ4, CTH, SPRED2, TBX5, PPP2R2B, MOG, PPM1D, ENO1, DMD, LRRC7, HINT1, TOR1B, MYO15A, SPOCK1, SPINK5, ZNF384, VWA1, CENPC, WAPL, DIPK1A, HRAS, SDC4, UGT1A10, NTRK3, IL18RAP, CD82, FLNA, RELCH, IRAK3, ITIH1, CLPB, IPMK, KIF2A, TPI1, SHMT1, DPP4, BCR, SLAMF7, TMEM50A, FGA, RFXANK, SORL1, KCNAB1, ST6GAL1, FCGR2A, GFM1, FBXO17, F2R, NUFIP1, MLX, TRIM24, CCR3, TENT4A, PVR, MUC4, HEXD, SEH1L, CDCP1, HNRNPK, MST1, KPTN, MARCHF8, LSR, RAD51C, ZSCAN21, RFXAP, EPHA2, HSPB8, PEX16, CAV3, HLA-DQA1, ETV1, HIPK1, TENT5C, CAPRIN1, ENPP6, PLEKHM2, PKP3, UNC79, CARMIL1, GRAMD2B, KLHDC10, TGFBR2, PRPF6, PRLHR, RALY, CAPN3, COPA, RPS20, FGFR1, TRPM2, MRPL36, CASP4, MYLIP, WNT3A, IL2, BLOC1S3, VPS11, ITGA2, MFAP1, UBE2V2, DDX42, NF2, IL2RG, CD34, CYP2C9, TLR10, RORA, SNTG1, HEMK2, F7, CHMP1A, LIPC, SERBP1, HMGB4, WNT5A, MITF, BUD23, UGT1A4, BIRC3, HCN3, LIPF, IL23R, PRNP, HTRA2, NPY, CXCL12, MYO16, IGF2, GPATCH4, LPP, FEN1, HLA-B, HSD17B14, SOSTDC1, CAPN5, CAV1, UPB1, TTC8, PLEKHF2, SLC22A4, SERPINB6, USP10, SHH, COX6A1, THRA, DAP3, SLC30A3, ALDH2, MYCBPAP, TGFB1, NOD1, DLL3, PRTFDC1, MORC4, EGLN2, TCL1A, STX1A, HINFP, OSMR, TNFRSF10B, TBC1D23, P2RX4, CD59, TOMM40, TYW5, F11, RGS9BP, PTN, F13B, SF3B2, SHANK1, IFT27, PPP4C, BCKDHA, RAF1, SALL2, MGMT, TMEM237, NPHP4, MST1R, PYGB, PRPF8, TRIM47, CASQ1, ZNF547, MNAT1, TKTL1, TSC1, IL12RB2, COL5A2, TOMM7, PDGFRB, NRAS, LGALS7, PILRA, PNPO, IPO7, TSTD1, FHIT, H2BC1, WDR19, ERI3, RPS10, GATA1, VMA21, ITLN1, ERP29, LTC4S, ZNF507, GIGYF2, TRIM13, NRL, GRM7, CHEK2, PDGFRL, LIPT1, TESK1, SURF1, LMNA, SMC1A, RBM39, IL21, UNC119, PRMT7, TIMM10, MSLN, NABP2, SERPINB5, SCLY, F13A1, IFI30, PSAT1, NBN, PIGU, WDR5, SCAMP3, RAX2, CXCL8, GPALPP1, PRPSAP1, EHBP1, MSH2, UPF1, PGAP4, TP53, ZMYM4, FLAD1, DAG1, SNTB1, ZNF783, NPHP3, CASP1, UGT1A5, VPS4A, PRPF4, KIF23, SEMA6A, FBXO6, UCN, RBCK1, VCAN, RBM6, IAPP, USH1C, BRF1, SDHC, OBI1, PNLIP, ROR1, HSD11B1, KLRC3, PIPOX, IGFBP3, CRHR2, UCN2, HOOK2, PRDM16, TYK2, PDZD4, MAGI2, VSIG8, CYP17A1, IL2RA, TSPAN4, ARHGAP9, BIRC6, MIOX, GPX3, HSD17B10, ERCC2, OFD1, PPIL3, KIT, KLC3, COA1, ME3, NR1H3, RNF139, MORF4L1, TNS4, PRSS50, CYP2C19, IL36R, ENSA, VPS41, COX15, PRODH, SMAD6, CEP192, PCDH9, TMEM52B, ERH, SELP, NAT2, STMN3, PEX10, MYO15B, STAT4, KRAS, CERS5, KCNJ8, RCC2, PNPLA1, OLFM2, LCORL, SNAPC1, TFDP2, SNX11, IL12B, VKORC1, FN1, SLC9B2, PMAIP1, TUBGCP4, KRT1, COL1A2, CPLX3, ZZEF1, SDHD, PACS1, EIF2B4, GM2A, SLC5A1, RFT1, TMEM67, MRPS30, PDE4C, LRIG3, XIAP, JAK2, DPP6, MSH4, PEX13, IRF5, CTSA, PDX1, NR3C2, WIPF1, INVS, UBE2T, SALL1, MSL2, UBE2L6, HNF4A, CRB1, NUP93, PLA2G5, BCL6, RPIA, FBLN7, MAP2, ICAM5, SGIP1, SDF2L1, C4A, UGT1A7, TRMT61A, QDPR, EIF2B5, HEXA, TAF6L, PTEN, DIP2B, TNS3, CHMP2B, ZFPM2, SWSAP1, PRDX5, TCTN1, VLDLR, KALRN, KLK6, SRRM1, GLS, TRPM4, TEN1, TTC17, DERL2, UGT1A9, GPI, SCRN2, MRPS22, TNKS, ZFP41, NDUFAF5, TAF15, PTPN22, ECSIT, ZNF337, STK25, OPTN, TTR, TRIM27, MANEA, SMTN, NFE2L2, PFDN4, GDNF, WDR73, KCNQ1, FBLN1, CBL, JMJD6, JAG2, VPS45, PLCE1, P4HA3, C9, ITPR3, KCNH4, ZNF646, NOL3, DDX20, TPM3, NAGS, POLD1, SETD1A, ITPR1, XPNPEP1, NID2, SELL, LIG4, UQCC2, IL18R1, RNF123, CYP2B6, CDC50A, MED17, CELF2, TPT1, EDEM2, PBXIP1, LZTFL1, CSH2, TSPO, ITGAM, RCAN2, DCTN1, RAB2B, TNNI3, PIGT, MYBPC2, GOLPH3, GULP1, MIER1, SCMH1, RRAGC, KNTC1, TRMU, ZBTB16
Column: MGG3-8-e1456-s001.xlsx-Table_S3-Unnamed_5
Caption: internal control. The primer sequences used in the qRT‐PCR assay are listed in Table **S17**  Table S1‐S18  Click here for additional data file

Paper: PMC7549611 (part 2 of 7)
